Paper: PMC13575156 (part 18 of 18)
Source: Rummagene, which extracts columns of genes from supplementary tables. Genes are given as human symbols even where the study used another organism, and not in the table's order.

Column: 42003_2026_10802_MOESM10_ESM.xlsx-E38GZ_combined_r08_markers-gene
Genes (854): RAD54B, AGPAT3, AMFR, GOLM1, CD47, IFFO1, SNX2, CRMP1, PRDM5, CKB, CTTNBP2, FXYD6, AHCYL2, LY6G6C, ROR1, ASTN1, KIF27, IGSF3, MAP2K5, SCG3, FRMD4B, PCYOX1, GRM3, KIF6, KIAA0408, ECRG4, NR3C2, ZC3H12B, NUCKS1, SLC8A1, PEBP1, GLIS3, PLCB1, TIAM2, RELN, TNRC6B, OPCML, NDST4, GULP1, ZMIZ1, MEST, SCAMP1, TENM3, NLGN1, FRAS1, JPT1, DAAM1, MYH10, CPE, DCC, CFAP54, NRAS, ZIC4, CADM2, CNTNAP2, KIAA1217, ANKRD44, DNER, TNPO1, MDGA2, PCP4, MEIS2, ATP1B1, LUZP2, GRM5, CDH8, SPTBN1, VAT1L, ST8SIA2, PLD3, AGAP1, FHIT, TENM2, SF3B2, GMNC, CALR, ADGB, TCF12, CHD2, SPARC, NPTXR, STMN2, HNRNPR, ADGRL2, LEPR, DPYSL5, STXBP1, ZNF704, NEUROD2, MTCH1, CRK, KLHL2, PPFIA2, DYNC1H1, MACROH2A1, CXCR4, AGBL4, USP22, KIF21A, PID1, RUNX1T1, HIVEP2, TAFA2, NEGR1, NCKAP5, FOXG1, GPC5, ZNF292, SV2A, FGF13, LHFPL3, MSS51, EIF4G3, TOMM40, KLC1, DNAAF11, SYNE1, SRRM2, SLC38A1, SCN2A, CTNNB1, RPL13, NCALD, HP1BP3, ARPP21, TUBB2A, SLC1A3, FRMD4A, KITLG, CSMD3, FNBP1L, MAGI1, SMC3, SLC4A2, GRM7, ADGRB3, AFF3, PTPRZ1, LHFPL6, BRINP3, PPIB, ZRANB2, DCLK2, EPHB1, CHGB, COX4I1, GALNT13, NRXN2, TSSC4, NFASC, PALMD, RFWD3, CALN1, STMN1, TRPM3, PDE4B, STARD13, SOX11, FAXC, PPP2R2B, SPRED1, IDS, SREK1, BPNT1, KLF7, PHF12, RBM26, STAU2, EIF3A, INA, CADM1, GRID2, BCL11A, RALYL, RNF38, SON, MTURN, APOH, NEUROD6, SLC12A2, MARK3, TMEM108, LRRTM4, KALRN, LDLRAD4, CCDC146, NUP54, CADM3, CLIC6, UBB, DLG1, RAB3GAP2, RBFOX1, CNR1, SUMO2, SRP9, GNAS, CHD3, NXPH1, ATXN1, LRRIQ1, PARD3, NDUFV2, KCNQ5, NECTIN3, TCF7L2, MSX1, SYNE2, EXOC6B, TMED10, ELMOD1, FOXP1, CDK5R1, NTRK3, ATP6AP1, DSCAML1, ALDH16A1, PRLR, CTNNA2, SCD5, ACTB, NTM, TMEFF2, CD200, XKR6, RAB2A, RUFY3, PCSK1N, LRP1B, SERINC3, CERS6, ERBB4, ATP6V0A1, POU3F3, SGCZ, SH3D19, ZNF804B, NECAB1, DCLK1, CFAP299, DLGAP2, ZNRF2, TRHDE, CBLB, CDH2, USP45, NCOR1, CLSTN1, LAG3, DBI, PBX1, STRBP, SATB2, SYT4, ZC3H13, NBEA, MYO5A, DTNA, BCL11B, BMPR2, PHACTR2, FNIP1, FAT3, GFUS, SCN9A, IGFBP7, FAM168A, AHCYL1, CACNA1E, SOBP, NFIX, CACNA1C, DGKI, ATF2, FOXP2, FBXW7, CADM4, BHLHE22, GALNT17, EPHA7, SLCO3A1, CNTN4, JAZF1, PCLO, PLCL1, LMO4, DYNC1I2, SLC16A12, PIP5K1B, OXR1, SLC2A2, GPC2, RPL11, ELAVL3, ANK3, YWHAB, CDC42BPA, DYNLT5, SNAP91, APC, AQP1, NEDD4L, TP53BP1, SEZ6L, TSEN34, TSPAN13, VCAN, ACSL3, BSG, SMARCAL1, DACH1, SKA2, PTMA, DNAJC6, ZBTB11, NEO1, TMEFF1, SLIT2, PRICKLE2, NCAPD2, MTSS1, FAF1, FYN, INPP4B, SLC35F1, GRIA2, FSTL1, SMARCA4, OCIAD1, KIDINS220, PGRMC1, HS3ST4, FAM171A2, CDK14, ACTG1, NECAP2, YTHDC1, NKAIN2, L3MBTL4, ILF3, CHSY3, KCNE2, CXADR, NFS1, GNAO1, SEPTIN11, R3HDM1, GNAI3, CGNL1, CSPP1, EIF4A2, CCDC141, CCNI, DYRK1A, NTRK2, NR2F1, ROBO1, HNRNPA3, FAT4, IGFBPL1, LRRC9, RUSC2, NCAN, KIRREL2, MAP1B, PAM, VAPA, PECAM1, CKAP5, HS2ST1, ATP2B1, PPP2CA, CDKAL1, NME2, PLPPR3, CLASP2, PDE4DIP, DYNC1I1, DLG2, EFS, CXXC5, HDAC9, SRRM4, ARMH4, MPPED1, RSRP1, KHDRBS3, RFX3, ELAVL4, KCNH7, CST3, BRINP1, CACNG4, LPP, BACH2, PRRC2B, TMEM98, CAMK2N1, KPNB1, PSIP1, LUC7L3, PRKACB, EPHA6, SLIT3, B3GALT1, WWOX, TCF4, PTPN4, RPS3, TLE4, TTC3, CSRNP3, ZNF34, CASK, PTN, CFAP43, REEP1, CNTN1, PARD3B, DNM3, RAB3C, KCNB2, SNAP25, NELL1, NRXN1, PCDH17, EPHA3, ADARB2, SULF1, ULK4, PDZD2, CADPS, DAW1, TUBB3, SORBS2, PRELID3B, LAPTM4B, ESYT1, TOX, TIA1, ADAM23, RIMS2, TTR, VIM, SPARCL1, KIF1A, HNRNPAB, QKI, KCNIP4, RPS21, SPATA17, TBC1D9, EXOC5, ATP2A2, PLEKHG1, ADD1, DNAH6, RPL34, RPN2, CA10, SEMA3B, PCSK2, RASGEF1B, SOX5, CAB39L, PCDH10, TBR1, FUS, ESRRG, CSPG5, COLEC12, PEA15, MLLT3, GABRB2, SPATS2L, DIP2A, SPAG17, CA3, ANXA5, ABHD2, DDX17, CSNK1A1, IL1RAPL1, XPR1, U2SURP, SCN3B, DST, MAML2, GOLGB1, ATRNL1, SYT1, CAMKMT, PCBP1, GPM6B, HCN1, SLC7A6, LRFN5, KANSL1, RNF220, HDAC2, NAALADL2, CYRIA, DPP10, CPEB2, EPHA5, ERRFI1, SPIN1, RTN3, PCDH9, SNCA, ANKRD17, SLC13A4, PLPPR1, PBRM1, CNOT2, PPCS, SH3GL2, KCNMA1, ABLIM1, NDRG4, KCNJ3, GPC6, DAB1, TNPO2, UCHL1, PHACTR1, PTPRG, HMGCR, RACK1, APP, HNRNPA0, RNF152, ZBED6, CEP350, CRACD, TMEM59L, NDFIP1, SPINT2, NSG2, RGS7, PAK3, GTF2I, PPP3CA, DISP1, PACRG, MAP2, ZBTB20, SHTN1, ADAMTSL3, ANKS1B, AP5M1, CACNA2D1, MTUS2, TUSC3, ITM2C, EXOC4, SOD1, KCND2, DPYD, PRKG1, CDC14A, PCBP3, RTN4, GRIK2, PTBP2, MRPS6, NOVA1, NEBL, PRKCE, NFIA, KLF12, DPYSL3, NTNG1, SLC39A12, TSC22D1, SPEF2, NPM3, SNTG1, SYN3, PLXNA2, SSH2, TANC2, RPS25, AHI1, PTPRD, CYP20A1, SSBP2, TSPYL1, RPL35A, MYCBP2, SERINC1, LSAMP, MAGED2, CCT2, CAMTA1, PCDHA1, GPM6A, GRIN2B, FILIP1, PANX1, SCN3A, DPYSL2, CTNND2, NRCAM, TOP2B, NREP, TRIM2, DOCK3, NCAM1, FGF12, NIN, STPG4, CCDC30, MED13L, DIP2C, COPG2, NPNT, KIF1B, LRP6, ITM2B, MAF, RORA, SEC63, GNB1, SEMA6A, PSAP, RNF13, IGFBP2, CCAR1, FLVCR2, DHDDS, SYT13, ENPP2, YWHAG, HACD3, DSCAM, REEP5, DHX9, LRRC7, RALGPS2, ATE1, DYNC2H1, CEP170, SAMD12, KIF3A, SRCIN1, DCX, ERP29, LIMCH1, MAP4K4, GHR, NEFM, GRIA4, MAP3K13, RPS14, RHBDD2, MEX3A, AKAP9, STARD3, SRGAP3, EPHA4, ASTN2, PRDM16, LZTR1, SLC44A5, YWHAZ, SETBP1, LUC7L2, PCNX1, ZFHX3, ERC2, SDK1, TMOD3, PHLDA1, SHISA6, PTPRS, MPPED2, ROBO2, PALM2AKAP2, XKR4, MMP16, RANBP6, THSD7A, SPIRE1, STXBP5L, ATN1, SASH1, CCDC148, BTBD1, HECW1, NFAT5, MACROD2, MEF2C, FARP1, GNG2, RAI14, CCDC88A, WWC1, TAFA1, SFRP1, NHLH2, SFPQ, SMARCA2, STMN4, SENP6, NFIB, PLCB4, ZC3H10, NLGN4X, ISLR2, WFIKKN2, MED12L, NELL2, AKT3, NFE2L1, MAP4, CELF4, SBK1, WDSUB1, APLP2, SMYD3, MSI2, TMEM132A, PGM2L1, MRTFB, MAML1, NRXN3, KIF5C, KTN1, GALNTL6, MIB1, TP73, KHDRBS2, FMNL2, CSMD1, IL17D, ST6GAL2, GAP43, CNTN5, ZNF638, MYT1L, CELSR2, TENM1, KAT6B, UNC5D, NPEPPS, NPAS3, RTN1, BASP1, NME7, ZFPM2, MAGI3, ZNF474, NSG1, CDH18, PDE1A, IPO11, HYDIN, CAMK4, EDIL3, CLSTN2, HNRNPDL, GRIP1, FRMD5, NCAM2, SPAG16, ENOX1, MT3, ARMC2, FGF14, MAPT, MAML3, HS6ST3, MAPRE2, EEF2, CTNNA3, ATP6V0C, CHL1, SPAG6, TCAF1, CAMK2D, SYBU, NEK1, ANK2, NAV3, CMIP, ITPR1, SLC38A11, VEZT, SLC17A6, ANTXR1, GRIA1, DNAI4, RBM47, ARID4B, ARL15, EFNB2, GUCY1A2, SH3GLB1, DOK6, PGAP1, PCDH15, WLS, KCNQ3, CCND2, SPTAN1, GABBR2, AOPEP, CACHD1, ZFAND3, ELAVL2, ZEB2, KIFAP3, PTPRA, SOX6, RSF1, TXN, ATP8A1, CFL1, DNAH12, MARCKS, ADGRL3, AUTS2, SLC4A10, ST8SIA4, SHANK3, AKAP6, RYR3, PHIP, ZNF804A, ZBTB18, FIGN, EHBP1, NXN, NETO2, PPP1R9A, GABRG2, MARCKSL1, PTPRO, MSRA, RGS22, SC5D, YWHAQ, HTR2C, SETD5, FLRT2, RBMS1, FRY, ST6GALNAC5, CCSER1, RERE, FGFR2, OLFM1, NRP1
